Paper: PMC10162038
Gene lists read by software from the paper's tables and supplementary files (Rummagene). Names were converted to human gene symbols, whatever the organism studied; row order is not kept.

Column: peerj-11-15261-s003.xls-Sheet1-Gene_refGene
Caption: HER2 amplification colorectal cancer associated genes exported from Table 3  Click here for additional data file
Genes (80): BRCA1, CCND3, FBXW7, TDP2, DDR2, ERCC2, ATRX, GNAQ, RAD54L, MLH1, NTRK3, PTEN, JAK1, FANCA, ROS1, MDM4, FANCL, BRCA2, BAP1, FANCD2, PIK3R2, NF1, DICER1, JAK2, ERCC6, PPP4R1, XRCC5, ARID1A, FGFR2, ZNRF3, ERBB2, ERBB3, AKT1, PML, AKT3, MCL1, BRAF, MAP2K1, SPTA1, ERBB4, DPYD, CDK12, RAD54B, FGFR1, CUL3, REV3L, CSF1R, XAB2, RNF168, CDKN2A, FLT1, PRSS1, XRCC1, PIK3CA, WRN, EGFR, EZH2, SDHC, RICTOR, TELO2, IDH1, CDH1, MTOR, SDHB, TP53, SETD2, SMARCA4, FLT3, AKT2, TP53BP1, KRAS, LIG4, PBRM1, BARD1, APC, RAD50, POLK, NTRK2, PRKAR1A, ATM
